Paper: PMC9373444
Gene lists read by software from the paper's tables and supplementary files (Rummagene). Names were converted to human gene symbols, whatever the organism studied; row order is not kept.

Column: 12864_2022_Article_8820.nxml--Gene_Annotation
Caption: we confirmed that some motifs found by CircCNN are associated with disease-related genes. Table **5**  Association between motif, gene and diseaseHNRNPCHURHNRNPLQKITIA1HNRNPKPTBP1
Genes (7): ELAVL1 HNRNPC HNRNPK HNRNPL PTBP1 QKI TIA1

Column: 12864_2022_8820_MOESM1_ESM.docx-2-Gene_Annotation
Caption: parameters of CNN used to extract features from input data are shown in Table **1**  Additional file 1
Genes (33): CELF4 CELF5 CPEB2 CPEB4 ENOX1 FMR1 HNRNPC HNRNPCL1 HNRNPL HNRNPLL IGF2BP2 IGF2BP3 KHDRBS1 KHDRBS2 PABPC1 PABPC3 PABPC4 PABPC5 PABPN1 PCBP1 PCBP2 PTBP1 RALY RBM3 RBM41 RBM46 SART3 SNRNP70 SRSF10 TIA1 TUT1 U2AF2 ZC3H14

Column: 12864_2022_8820_MOESM1_ESM.docx-3-Gene_Annotation
Caption: parameters of CNN used to extract features from input data are shown in Table **1**  Additional file 1
Genes (25): A1CF CPEB2 CPEB4 FMR1 FXR2 HNRNPC HNRNPCL1 HNRNPK HNRNPL HNRNPLL IGF2BP2 IGF2BP3 MATR3 PABPC4 PABPC5 PCBP1 PCBP2 PTBP1 QKI RALY SFPQ TIA1 U2AF2 ZC3H14 ZNF638
